Paper: PMC7714686
Gene lists read by software from the paper's tables and supplementary files (Rummagene). Names were converted to human gene symbols, whatever the organism studied; row order is not kept.

Column: 41380_2019_Article_488.nxml--HGNC_symbol
Caption: Supplementary Tables **2**  Transcriptome analysis of differentially expressed genes in hiPSCs-derived cortical neuronsRPL10P9ZNF132DNM1P46MT-RNR1MYPNABCC2APOL3ITGAXMT-TS1TMEM217CDH5NSFP1CBWD1FAM221BSNORD115-5MTND2P28KIAA1324LCLEC20AGPRC5AMGAMMT-ATP6LILRB2OR2T11SCARNA3TREM1ASIPRIMBP2
Genes (19): CLEC20A GPRC5A MT-ATP6 OR2T11 ABCC2 ELAPOR2 FAM221B CDH5 LILRB2 APOL3 TMEM217 MYPN RIMBP2 ZNG1A ZNF132 ASIP TREM1 ITGAX MGAM
